Paper: PMC8655179
Gene lists read by software from the paper's tables and supplementary files (Rummagene). Names were converted to human gene symbols, whatever the organism studied; row order is not kept.

Column: ADVS-8-2101923-s001.xlsx-Suppl_Table_2-Unnamed_1
Caption: in at least 4 of the 6 pGBM models (Figure 3a and Table **S1**)  Supplemental Table 1‐5  Click here for additional data file
Genes (227): A1CF ABHD13 ADCYAP1R1 AFF1 AFF2 AGPS AKAP12 ALDOB ALG13 ANGPT1 ANOS1 ARID1B ARL6 ASPH ATF1 ATF7 ATG10 ATN1 B4GALT4 BBS10 BCO2 BKGD BLTP3B C1orf21 C3orf38 CA1 CACNB4 CAPRIN1 CASZ1 CCDC50 CCNDBP1 CCPG1 CD59 CEACAM6 CEP76 CFC1 CFHR4 CHML CHP2 CLASP2 CLGN COG6 COMMD6 COPS2 COPS8 CREBL2 CREBZF CX3CR1 CYP2A6 CYP39A1 DAB2IP DAPP1 DCPH1 DDAH1 DENND1B DHFR2 DIS3 DNAJC10 DPH3 EAF1 EGFL7 EIF1AX EIF4E ELOVL6 EML4 EPB41L4B EPS15 ERO1A ESF1 ESRRB ETNK1 EXOC5 FAABTP FEM1B FERMT1 FGD2 FKBP7 FLT1 FRMPD4 FSD1L FTCD FUT3 FZD6 GATA2 GFM1 GFPT1 GLP1R GRK3 HCFC2 HECW1 HFE HIVEP3 HRH4 HSPA13 HSPB8 IFT70A IMPACT INO80D IPO11 IVD KCNA1 KIAA0232 KIAA1217 KIAA1586 KIN KLHL6 KRR1 KSR1 LACTB2 LNPK LRP12 LRRC8C LYSMD3 MAP3K7 MATN1 MBD4 MBTPS2 MCM8 MCOLN3 MED28 MEF2C METTL6 MLF1 MME MMP2 MRS2 MSRB3 MTO1 MUC17 MYLK MYT1 NDFIP2 NDUFAF4 NEDD4L NFE2L2 NMT2 NPAS2 NTRK3 NUDT12 OPRPN OSTM1 OTUD6B OXR1 PBRM1 PDE7B PDK1 PHF14 PIP4P2 PKIA PLAA POMP PPIL4 PPP1R2 PRRG4 PTPN21 RAB33B RAB4A RAPGEF3 RAPGEF4 RASSF6 RGS14 RHOBTB1 RHOH RIMS1 RIOK2 RNF138 RPAP3 RPRD1A RRM2B RUNX1T1 RXYLT1 RYK S100A16 SCLT1 SCOC SEC14L1 SEC16B SERPINA5 SGTB SIRPA SLC33A1 SLC39A8 SLC39A9 SLC8A1 SMARCA1 SNX25 SOBP SORBS2 SPART SSX2IP SULT1C2 SYTL3 TAF9B TAX1BP1 THAP5 TIGD2 TIGD7 TLN1 TMED2 TMEFF1 TMEM33 TMEM39A TMEM47 TMF1 TMTC3 TRAPPC6B TREM1 TRIM23 TRPM8 UBA6 VEZT VPS41 WFDC12 WNT7B YIPF5 YIPF6 ZBTB7B ZFAND1 ZFHX3 ZFP36 ZNF26 ZNF277 ZNF333 ZNF391 ZNF428 ZNF569 ZNF681

Column: ADVS-8-2101923-s001.xlsx-Suppl_Table_3-Unnamed_1
Caption: in at least 4 of the 6 pGBM models (Figure 3a and Table **S1**)  Supplemental Table 1‐5  Click here for additional data file
Genes (33): ALKBH8 ANKRD13C BAAT CHIT1 CLGN CREBZF DAPP1 EML4 FZD6 HSPA13 KCNA1 KLRG2 LNPK MED28 MTO1 NDFIP2 OSTM1 PADI2 PIBF1 PKIA RASGRF1 RECQL RIMS1 SCOC SERPINB1 SLC33A1 SORBS1 TMEM47 TRAPPC6B TRIM23 YIPF5 ZNF277 ZNF333

Column: ADVS-8-2101923-s001.xlsx-Suppl_Table_4-Unnamed_1
Caption: in at least 4 of the 6 pGBM models (Figure 3a and Table **S1**)  Supplemental Table 1‐5  Click here for additional data file
Genes (7): B4GALT4 CEP76 DPH3 HLA-DQB1 KCNA1 KIAA0232 SLC8A1

Column: ADVS-8-2101923-s001.xlsx-Suppl_Table_5-Supplemental_Table_5_Comparision_of_miRNA_target_gene_expression_between_the_PDOX_models_and_the_patient_GBM_tumors; ADVS-8-2101923-s001.xlsx-Suppl_Table_5-Unnamed_5
Caption: in at least 4 of the 6 pGBM models (Figure 3a and Table **S1**)  Supplemental Table 1‐5  Click here for additional data file
Genes (126): A1CF ABHD13 ADCYAP1R1 AFF2 AKAP12 ALDOB ALG13 ANKRD13C ANOS1 ARID1B ARL6 ASPH ATN1 BAAT BBS10 BCO2 BLTP3B C1orf21 CACNB4 CAPRIN1 CCNDBP1 CCPG1 CD59 CFC1 CHML CLASP2 CLGN COG6 COPS2 COPS8 CREBL2 CREBZF CX3CR1 CYP2A6 CYP39A1 DAB2IP DCPH1 DDAH1 DHFR2 EAF1 EGFL7 EIF1AX EIF4E EPB41L4B EPS15 ETNK1 FAABTP FEM1B FRMPD4 FSD1L FTCD GFM1 GRK3 HCFC2 HECW1 HSPA13 HSPB8 IFT70A IVD KCNA1 KIAA0232 KIAA1217 KIAA1586 KSR1 LACTB2 LRP12 LRRC8C MATN1 MEF2C MLF1 MSRB3 MTO1 NDFIP2 NDUFAF4 NEDD4L NMT2 NPAS2 NTRK3 NUDT12 OXR1 PADI2 PDE7B PIP4P2 PKIA PLAA POMP PPP1R2 RAB33B RAB4A RAPGEF3 RAPGEF4 RASGRF1 RGS14 RIMS1 RPAP3 RPRD1A RRM2B RUNX1T1 SCLT1 SCOC SEC14L1 SEC16B SGTB SIRPA SLC8A1 SNX25 SOBP SORBS1 SORBS2 SPART SSX2IP THAP5 TMEFF1 TMEM33 TMEM47 TMF1 TRAPPC6B TRIM23 VEZT VPS41 WNT7B YIPF5 ZFAND1 ZNF391 ZNF428 ZNF681
